Gene lists read by software from the paper's tables and supplementary files (Rummagene). Names were converted to human gene symbols, whatever the organism studied; row order is not kept.

Genes (280): CDK4 ACTR3B PCNT DGKD SMG5 TAT PPP2R1B POMC DISC1 RORA QDPR ARRB1 SNW1 STATH MAP3K1 GNB5 IGFBP7 SEMA3F IRF3 TNIK PLAU UNG BRCA2 S100A4 KIF5C TGFBR1 ADAMTS1 TACC3 YWHAH MAP3K14 MAP3K7 CFAP52 TRADD YBX3 SRA1 AHR TAB1 HLA-DRB3 BAG4 NCOA2 TSNAX GMEB1 PRH2 GALNT12 UBAC1 AMY1C EXT1 AMY1A ESR1 USP15 SMARCE1 CEP55 PGF KDR PKN1 APOA1 CDC5L CDH2 ACVR1C CALM1 IKBKG MEF2C TXNRD2 NR6A1 NRP2 ACVR2B PIAS1 SGK1 MYH4 SMAD1 TF IL11RA MC1R FOS VEGFB YBX1 OBSCN MYH7 DAP3 ADH1A TAF9 HTN1 PRKAR2B CARM1 CALM2 ACVR2A LAMA5 AMH PRKAR2A NCOA3 CSMD1 NCOA1 NEDD4 CCNT1 PRKCI UBC UIMC1 MYH1 SKP1 PUF60 TTYH2 IGSF1 PSTPIP1 ACVR1 RB1 EP300 THRB UPF2 DDX17 NKX2-1 ESRRB STAU1 INHBB UPF3A NR3C1 ATG101 EPHB2 NRDC TUBB2B ALB AKAP9 TSC22D1 PAH PPARG CTNNB1 BMPR1B ANKRD11 ACTN2 CSNK1D PFN2 TRIP10 NFKB2 TEAD4 NRP1 FGF10 JUN SRCAP VDR SLC30A9 TEAD1 AMPD1 AMHR2 BAZ1B LRCH4 PTPRR PCSK6 CA8 GPC1 MAPK3 MAPK1 SLX4 HIF1A MC3R CSNK1E KCNQ1 PPP2R3A MYH13 TNFRSF1B TRAF2 MDK FNBP1 KIF5B RIPK3 CDH5 SMG1 LSM7 DDX5 VEGFA ZNF76 TTI1 MYH2 INHBA CALM3 RPA2 SETX AMY1B ARNT MC2R PDGFRB PRMT1 TEAD3 TRAF6 PIAS3 SUMO1 CCN2 CLIC1 VTN DYNC2LI1 SMYD2 PPP1CA CREBBP GRIN1 INHA PAM DLX2 PCNA RXRA TUBGCP3 VHL UPF1 MAPK7 DLX5 BCL6 NUF2 TNXB PRKCE BUB1B DYNC2H1 SMAD9 LTF MC4R ACVR1B MYH6 PRR4 TNFRSF1A EPB41 EIF4A2 KIF5A PSMB1 PON2 SERPINB2 TBP SPARC AKT1 CCT4 NR4A1 CCP110 SMR3B TP63 INHBC CSNK2A1 GALNT14 USP1 NCOR1 PTK2B MC5R PRDX3 LRAT HNF4A NOL3 NTHL1 IL11 RARA NDC80 FLT1 PCBD1 PMS1 RIPK2 TNFSF15 PRPF8 TNFSF12 AR CENPE PSMB9 CENPF MUC7 RELA TELO2 MAP3K3 SELL PRKACA FLG ELF3 PRH1 BRCA1 HTN3 HDAC1 ITPR1 TP53 MEP1A TNFRSF25 IKBKB PPFIA4 IFT54 PPFIA1 AKR1B1 CCND3 RBP2 HSPA1A GALNT10
Column: 12920_2023_1596_MOESM3_ESM.xlsx-Asthma_interaction-List_of_unique_protein_interactions_in_Asthma
Caption: diseases were studied in two and three groups. In the ternary group, there were 76**3**  Additional file 3

Genes (58): SLX4 IRF7 KLRK1 CSNK2B PIK3R1 POLA1 HCST FPR1 MYD88 COL4A2 MIS12 IRF3 CDT1 NELFCD AMY1A HBB CREBBP IKBKE ALB AMY1C ADAMTS4 HDAC6 PHYHIP RBBP6 SELENOS SAA1 TANK EP300 MAVS COL4A3 C1RL ITGAM GRB2 CDK2AP2 KAT2A COL4A1 AMY1B CDK2AP1 UBE2B KAT2B ALK CD163 CDKN1A CDK2 SPOP ITGB2 CIAO1 CD22 TICAM1 IRAK1 HDAC11 PIAS4 GLO1 COL4A4 TRAF6 HP LAMA1 TICAM2
Column: 12920_2023_1596_MOESM3_ESM.xlsx-Mustard_interaction-List_of_unique_protein_interactions_in_Mustard
Caption: diseases were studied in two and three groups. In the ternary group, there were 76**3**  Additional file 3

Genes (738): MYBPC1 GAR1 HOOK1 MICOS13 ITGB2 C1RL DSCAM THAP2 ALDH8A1 GMEB1 TRAPPC13 DCTN2 EVI2B TTC19 SELENOP GH1 ADH1A EML6 TMED1 SP5 ATP5PF STMN2 RTN2 ATP5F1D CYRIA UBAC1 SMAD2 ZNF718 FMOD GCOM1 KIF20B SELENOT CSRP3 IRAG1 EFNA3 MTUS2 CLDND1 SORD TFF2 ZNHIT2 SELENOF GLDN EEF1G ATP5MK AIMP2 GALNT16 BAD TMC5 ATP5MG SEMA5A UBE2N KMT2E CHCHD7 TPMT ATP5PD XPO4 NEFH YIPF3 TIMM23B BRINP2 FAM174A FAM3B ADGRG5 PTGFRN GSTP1 VPS26C EIPR1 SPTBN1 SNRNP40 MICU3 HK2 PSMD8 AIG1 SEPTIN11 PPP3CC AASDHPPT RAB22A ETFDH MPI USO1 OR4K5 ATP5IF1 TRAF3IP3 PIK3C2B PATZ1 RNASEK CERT1 CAP2 STING1 PGAP2 MRPL24 PRUNE1 SECTM1 RO60 GBP6 EIF4A3 MRPL57 ELOVL1 TMTC2 TRMT11 SNRPD3 IFNA10 USF3 ZSWIM8 OTULINL PYCR3 PDE6C HHLA2 RAB15 KIN AAGAB HNRNPH3 GDPD1 HAPLN2 EFNA2 P3H1 ATP5F1C TBC1D10B PSME1 KLHL9 JPT1 MACROH2A1 NRG1 CEP104 ABRAXAS2 NEDD9 CAVIN1 HSPB1 UBE3D MT-ND5 FOXP4 HIGD1A GALT KRT77 FABP5 SPEF1 SKIC2 TUBG2 THEM4 MACROH2A2 CSNK1A1 MAB21L4 EPDR1 CA7 GC EXOC4 ZNF362 HLA-DPB1 CHD5 RACK1 H2BC21 GSK3B PIN4 CEMIP2 GATD1 CKB VCL HLA-DPA1 IQCJ REG1A CELF2 ACOT7 MAP7D1 NUDT9 ZNF74 GSTM4 ACTG1 C2 SH2D4A ELP4 HAAO EXOC2 FERMT2 IFT22 USP12 PPM1N SLC30A7 GJA9 EMC10 NRP2 METTL18 FGB TAMM41 PLAUR ASXL3 COL13A1 CHKB AMD1 SPEF2 CTSL TMEM231 B3GNT6 KDSR S100A11 CHGA BTAF1 DLG5 ALCAM PI4KA CZIB MORC2 FBXO3 NAT14 ZFHX3 H2AC4 NEFM PROCR PAXX PIP4P1 UBE2D2 RSPO3 ASH1L SLC17A5 NTN1 EFNB2 CD2 CRABP2 ECPAS SMOC1 IL10RA ERLEC1 SRP72 PLEKHF1 LZTS1 LRRC7 MLST8 ATP5PO CYCS WNK3 ALG12 CSE1L FXYD3 PIGO HSPA5 OSTC KPNB1 BGLAP GSX1 UBE2O IL36A DSTN NME2 TRAPPC8 TMEM120A PTBP3 HK1 IRF1 DECR1 PRXL2A IFNGR2 TMEM67 WRN CCN6 COX6A1 BCL6 PLOD2 GET3 UBQLN4 SDHD FADD IL4I1 ELP1 PPBP DCUN1D1 CD244 ADH1C AHCY IL1RN OAS1 WASHC1 ENOSF1 CHADL SYTL5 TNNT2 WDR90 INA CCDC150 DCAF1 THBS3 SELL MANSC4 CXCL9 CNGA3 PRXL2B PROM1 YARS1 RHD CTTNBP2 VARS1 PREX2 FAM9A KIRREL1 POGLUT3 IRF3 CEACAM8 MPDU1 AARS1 SPTBN5 RETREG3 MAP7D3 CIAO2A ABI1 PDRG1 PEDS1 NOMO1 KEAP1 HNRNPDL MAPKAPK3 PLN WASHC2C TM9SF3 JMJD4 VEGFD FSHB CPQ CENPA TNFSF10 THPO PTPA ZNRF1 CALHM5 INTS12 FNTB SELENOH AGAP2 EIF3I SCLY NRG4 MYH15 ADAMTSL5 TVP23C C2orf78 IFT172 ATP5MJ PDSS2 DNPH1 BLOC1S3 BRI3BP JUN TRAK1 TRAPPC5 ELOB TIMM21 PSME4 IFNB1 APOBEC3C FCGR2C CEP97 SLC26A3 TXNRD1 RPS2 WASHC4 NRDC TMEM33 TNFRSF10B CCDC102A SLC41A3 TNFRSF13C RTRAF APOBEC3G ELP3 HEMK2 PRSS16 KIF16B MAP7 MAP3K20 FLCN KDM5C MICOS10 DMAP1 BAMBI ELOC AKT2 MREG PPP2R5B TNFRSF11A CNPY3 LRRC17 PROS1 DAZL ADPRS SEPTIN10 UBASH3A PRDX2 IL12B HAGH SLC15A4 TNFRSF10A NIPSNAP2 HES2 BTN2A1 TOMM6 PIANP CMPK1 C5AR1 PRDX6 CFHR2 H2AC25 TMEM192 TTL RGPD3 NACA2 CISD1 RNASE2 PRB2 GSDMC KARS1 NDRG3 H2AX DGLUCY MT-ATP6 PLRG1 H3-3A HSPA8 ARAF RNASEH2A PPP1CB CYTH2 GIMAP7 EXOC7 TGM4 VMO1 SEMA6B CFAP298 BECN1 LMTK3 FTCD LOC102724159 PADI4 MYO3B OSGEPL1 BCL2L2 DERL2 MICAL3 HNRNPA1 POMC PSMG4 ANKRD29 ATP5F1A PABPC5 ACSL4 ADH5 NOL6 H4C8 JAKMIP2 RSPO4 PGLS FABP1 SRSF3 AMY2B LHFPL6 WDR82 SDC2 RYR3 DPEP2 ANO10 SLC44A4 HGFAC UROD RRAGA CSF3R TUT4 GCHFR CD83 CCDC88A ALPK2 JCAD ADGRL3 GIMAP1 VPS35L PRSS3 CMKLR1 RHOG TIMM29 FNDC1 DGUOK EXOSC3 MTSS1 POTEI FABP4 COPS7B GDNF TRIM65 TMEM14C MYO5A EXOSC5 IFNAR1 PRDX4 CYFIP2 EFHB FCGR3A SEPTIN7 OFD1 RBBP6 IL9 CHAD BMP2 GLYR1 PDP1 MYG1 RNF43 SURF1 SARAF ZNRF3 SRSF4 SNAP25 FAM184B USP17L15 NEDD8-MDP1 NOP10 GSS WDR41 PI4KB TRABD PDE1A FOLR3 NAMPT MUC20 MAPKAPK5 ATP5F1B BABAM1 ORAI1 GLIPR2 SMC4 SUPT6H NELFCD MUC4 FZD8 PRR30 TNFRSF10D HTR5A SVIP OPLAH CD55 ACAT1 DPP7 PECAM1 TRIB2 KRT12 REC8 SEC24C SERPINB5 TOPAZ1 FAHD2B LYPD2 RBM8A XDH AHSP PFKFB2 TMEM165 SEPTIN4 FLRT3 ATP5F1E WAS MT-CO3 BBS9 PSEN2 KRTCAP2 FDPS PIAS4 EMC8 HDHD5 RNF8 FLRT2 RHCE NT5C3A SAA2 HBE1 NAXE CCR1 AQP3 SEPTIN9 CYRIB H1-3 CNN1 NIT2 CAVIN3 RUSF1 CSMD2 ANKEF1 VEGFA N4BP2 DCANP1 OXSM RAB37 EMP3 MEF2D LY96 PSMA7 CTSA MSTN DDX6 MMP23B KBTBD11 CUTC SYNGR1 TIMP1 MTMR12 TAF2 S100A14 EIF3CL DDAH2 DYNLL1 LIPJ REG4 ISLR2 IGF2 GHDC S100A2 GPM6A HNRNPF CALR SH3BGRL IFNA7 MCL1 ZNF22 SPTAN1 CCL26 AKAP7 GLT8D2 KDELR1 CORO2A PAFAH1B2 RPS29 ADGRE2 NEB AFP HELZ APOF TP53BP2 TCEAL5 FANCI STK25 EPM2A HERC4 GLO1 MT-ND2 WDFY2 SRSF2 WASHC5 LRRC32 CCT5 AKTIP TRAF6 CYBC1 SERPINB1 RTP4 FOXK2 SLC44A2 PCNX2 ABCG8 LOXL2 DACT1 RPL27A FAM171B GNA14 CACNG6 NIBAN1 CFAP251 SOD1 RNASEH1 AP4M1 LRP1B PIMREG ANXA5 TSC22D1 NAT1 MTARC2 HDAC6 ENO3 IGFBP6 SETDB1 RTL1 COX4I2 LOC102723971 VKORC1 SEPTIN8 LITAF IL36B DYNLT3 CCN5 KRT76 AP3M1 IARS1 ANKRD30A GHRL ABCA4 YWHAB RORB MRTO4 PTPN22 ABCD2 CSH1 ERLIN1 WASHC3 EGF CLEC4F SLITRK1 ARMC3 BPNT2 PAAF1 CMYA5 SIRPA AXL COL7A1 ATP5MF PHPT1 MRPL27 NLGN4X TSPAN3 RXFP1 UBA1 NUBP2 PTGIS ISLR NUTF2 LMO3 IGFBP3 PAFAH1B1 MYRF ABHD14B RAC3 CD8A PPP1CA DHX30 EPRS1 DNASE1L1 ADGRA2 AMIGO2 HSPBP1 CTSD PI16 IFT81 TTC21B C3 MICU2 FBXO34 HNRNPLL
Column: 12920_2023_1596_MOESM3_ESM.xlsx-IPF-List_of_unique_proteins_in_IPF
Caption: diseases were studied in two and three groups. In the ternary group, there were 76**3**  Additional file 3

Genes (19): S100A8 GC PSMA2 ACTB GAPDH LCN1 APOC3 FTH1 S100A9 C3 KRT9 AHSG ALB GSTP1 HP APOA1 RBP4 KRT10 HSPB1
Column: 12920_2023_Article_1596.pdf-1-Symbol

Genes (1322): GC NPPA PDE4D IL33R GNLY FCN1 CAPG LGMN SIGLEC7 OMD CHL1 ACE2 MYLK TNFRSF8 PLG PLAT CNTN2 PRLR CCL17 CA3 MYH11 SEZ6L2 CKAP2 HPGD CSNK2A1 THBS2 CFL1 ACAN IL3 SFTPB MSMB TGM3 ACTR3 KLK11 CFP RGMA PPIA DPT LRIG3 RTN4 IL11 RAN PDE2A CFD FCGR3B BCL2L1 PRSS3 TNFRSF14 LEPR LAMA4 CDC37 GSR CAMK1 NOTCH1 TGFB1 MDM2 CCL25 MICA MAPK9 EPHB2 ANXA11 HSP90AA1 ARSB C1S KAT6A DDC APOA1 DDR2 ANG HINT1 PGF VIP L1CAM EIF4EBP2 IL1RAPL2 ANK2 EPHA10 TNFSF14 PTGS2 C4A FGR SHBG GDF5 SAA4 PPID TUBA1A GZMA CD300C CCN4 SPOCK1 ARID3A CNTN6 RPL7 TNFRSF11B PECAM1 ENTPD3 A2M MFGE8 WNT7A SERPINE2 PTPN6 XPNPEP1 TNFSF12 ABL2 JAK2 CLIC1 AIP CD226 ESD VIM IL17RD SBDS PAK5 CD207 CD200R1 LCMT1 SERPIND1 HIPK3 KRAS MMP8 CD27 SMPDL3A UBE2N IGFBP4 PRKCG SAA1 LTA ICOS RASA1 CXCL12 PRG4 CRLF1 APRT FCER2 ADGRG5 LGALS2 KDR TINAGL1 TNS1 PDE4C CAMKK1 APOH NOG CCL15 COLEC12 LRRTM3 FGG FGFR3 ECE1 ACTN3 IL17RA SGTA RSU1 ACE ACTN2 TXNL1 EHMT2 IL6ST CTLA4 DHH NR3C1 MIA CENPF IL17RC IL4 HSPA8 DES CD70 HCK STIP1 APOD AGER MASP1 VTA1 PIK3CA RAD51 CHST6 CCL11 CCL24 KREMEN2 PTPN2 ANXA1 CXCL10 TSLP ERBB4 KLK4 GOLM1 FLNA KPNB1 OSM ITGB1 SELE PROS1 PRR4 FLT4 CDH3 LGALS8 MYL12A ACVR1B TNFRSF18 HP HIBADH KRT18 MFRP HNRNPC UFC1 IL1R1 TNC METAP1 C1R DMTN H2AC12 CAST CP SOD2 IL1B SPAG1 MMP12 PTPN11 PIGR LYVE1 FGF1 GAS1 BCL2A1 SLITRK5 KLKB1 RB1 CCL27 S100A10 HAPLN1 KLK8 BRF1 KLK14 PRKAA1 LY86 GPT ASS1 TNF CX3CL1 IGL UNC5D NCK1 ITGA2B CAMK2B EGFR ICAM1 LILRB2 S100A12 IL17B MED1 RPL8 DLL4 IL13 MYH1 FGF6 GPLD1 LAYN IL7 HSPD1 RBP2 KIF23 CADM1 F2 IGFBP3 CDH1 SYNPO2 SMR3B PIM1 PLA2G2E TGFBR3 F3 B2M CTSV TNFSF9 MMP1 FCRL3 MAPK14 NME2 PDE9A ROR1 PDCD1LG2 SCGB2A1 IBSP ICOSLG CALR ACP1 APOC3 ESR1 WFIKKN2 CAPS HNRNPK KLRK1 ETHE1 TPM2 PLA2G1B KIR2DL4 ADAMTS15 TPI1 EIF4G2 S100A9 RAC1 FGF7 CHST2 GCG PSMD7 AREG IL17F CD22 IL17A AMBP PRKCQ AZU1 RET SPHK2 SERPINF2 PRSS22 AMH CIB1 PGM5 DKK1 PALLD ADIPOQ ESM1 MYH10 KLRF1 EEF1A1 MSR1 HAMP IL1RAP MASP2 MYH9 MYL6B ACTA1 CST4 APOA2 CD4 PAPPA EEF1B2 PSMA1 TUBB1 IL18BP SLC25A6 MYH7B TACSTD2 C5AR1 FGF17 MMP16 TXNDC17 ALPL PRKCD NTF3 ACY1 NCR1 RPS12 ARF3 NUDCD3 LDHAL6A EPHB4 FGF4 MMP17 IL18RAP SH2D1A SKP1 RPS27A BCAM KRT9 IFNL1 PCSK7 PPA1 XCL1 PTPN1 LEP SLAMF7 TG APP PTK6 ICAM5 CA9 MYH7 ARSA PON1 MAPK8 IL17RB CKB HRG DKKL1 RPS6KA3 EPHA1 MUC1 NME1 CASP10 CST3 CSF2 OSCAR PPP3R1 CDK5 CNTN1 JAML YWHAE CA2 OLFM4 PDGFA ERP29 GRAP2 HMOX2 PSMD11 LYZ CFHR5 F11 GP1BA ADAMTS1 ADAM12 LGALS3 HPX DYNC1LI2 PDGFRB OCIAD1 FGF12 ACTN1 FLRT1 FABP3 DAPK2 IFNGR1 FGF18 NMT1 ADGRE2 COLEC11 EFNB3 ACTB CAMK1D MAPK1 C9 CCL21 CHST15 TIMP2 SFRP1 SERPINA3 ENTPD5 NR6A1 SERPINB3 NSFL1C NBL1 CPNE1 PF4 APOM DYNLRB1 CDON GHR C8A LYN PROK1 KLK7 PDXP PLA2G5 CTSZ NRCAM MAP2K2 TNFRSF17 C1QA IL22RA1 CCL1 BMPER LTBR IL15RA MYH3 RPS6KA5 CD40LG HRNR MMP3 IGFALS SMTN ERVMER34-1 FRZB CDH2 LCN1 CALU ACAA1 PI3 JAM3 LRRTM1 HARS1 C8G UBE2I CRK AKAP9 NAPA CCL20 RBM39 H1-2 PSME2 FLT3LG JAG2 CSNK2A2 KYNU ARPC1B IDS THBS4 DYRK3 GRK2 CTSD PSPN ERAP1 AOPEP NRXN1 DMBT1 SCGB1A1 CYP3A4 SERPINA4 GDF9 CFC1 NTRK2 GNS MST1 CTSS PTHLH SFN SRC MATK MDH1 FAP APOC2 PRKAA2 PEBP1 CST6 H4C1 IFNG HGFAC CCN2 ABL1 SNX4 ANGPTL4 ESAM NOTCH2 EFNA4 TIE1 CNN1 STK17B ALDH1A1 CAMK2A XIRP2 GOT1 NGF PDGFC PCNA CCDC80 SLC34A2 OPCML IDUA MRPL43 TGFB3 SORCS2 TNFRSF13B ENTPD1 BPIFB1 CPB2 CAP1 TNFSF11 TOP1 GSN ANXA3 LRPAP1 NUMA1 PRKCZ HTRA2 PRSS2 SRPRB SSRP1 KIR3DL2 ITIH4 AMHR2 TRRAP INHBA MB PAFAH1B2 WIF1 RPS7 CD109 CPN1 ACP5 CFI SERPINB1 RPSA TNFRSF9 IL18R1 CRISP3 TPSG1 SIGLEC14 MAPK13 LRRC4B ANGPT1 CSF3 CHIT1 PSMA5 LCORL CXCL5 FGF9 KNG1 FGFR4 EFNA5 IGF1 ARTN NPPB NAGK CCDC88C COL18A1 SERPINF1 ITIH3 SHH TYRO3 CCL16 CXCL8 COL8A1 CA4 GSTP1 SCN2A UNC5C OLA1 SELENOP RTN4R GFRA1 FAM107B APOC4 TUBB2B CA10 TGFBI CD14 IDH1 SERPINC1 TNFRSF1B DDX19B CXCL6 MRS2 LRRC75B CTSE MMP14 SPINT2 OGN BOC CTSH DSC3 APOB PLK1 SCARF2 CDH12 CD163 LDHB PLA2G10 NID1 CSF1 PRDX2 TPR SPON1 HTN1 FASLG NUCB2 CCL13 CMA1 DKK4 ENG TIMP3 MATN3 CDA FABP5 WDR87 POR TNFSF4 PPIE REN HSPE1 IL5RA HAVCR2 ANXA6 PAK6 LPO CD55 ENPP7 CMPK1 TNFSF8 PRKCB PRKCA NANOG BDNF NXPH1 DSP DIABLO TYMS CASP3 PDXK FLG HSPB1 HAL CSK RBP4 CCL23 TRB TXN IFNL2 DSG2 CCL3 FGF8 IL6 SFTPD WARS1 MYH6 FTH1 C4B TIMP1 LRP8 TGFBR2 MMP7 F9 IL6R ELANE INSR PDIA3 MBD4 EPB41 BPI ZAP70 SHC1 FGFR1 ORM1 CPN2 SERPINA7 BSG CAMP IGFBP2 ADAMTS4 LCK NRP1 TEC NCOA2 HDAC8 MAPT CBX5 PTEN MMEL1 TPO MIF GFAP ADAMTS13 MEPE PAH MAPK11 ADH1A CNOT1 ITPR1 CAMK2D IL12B GFUS ADAM9 CDNF LTA4H IL11RA DYNC2LI1 MAPK12 S100A8 ANGPT4 EPHA2 UNG SLPI OLR1 ACVRL1 COTL1 APCS PA2G4 TXNDC12 CD200 PYY KIRREL3 PRDX5 IL13RA1 CAPN1 MYH4 FUT5 ADGRF5 EPS15L1 FLT3 PDPK1 CTSB CASP2 IL1A LGALS3BP CD5L CD209 KLK5 PROC IL4R FOLH1 THBS1 PLXND1 GCKR TAGLN BCAR3 SYNCRIP ASGR1 ING1 TLR4 IL17D MYH13 ECM1 AIF1 POSTN POMC ITGAV MMP9 MAP2K4 CCL7 VCAM1 IL3RA FAM107A AMN KPNA2 NAMPT PDK1 PGD IGFBP5 APOC1 CLEC7A DCN PPIB PRL BIRC7 CFB CDK6 PRKDC C7 ARG1 PRTN3 LMNB1 ULBP2 ITGA1 CNTN5 NRXN3 TMPRSS15 TGFB2 IL5 KRT8 PTGDS KRT10 DBNL ALDOA MPO IL27 MRC1 BMPR1A P4HB CHI3L2 EPB42 DYNLL1 EDA2R BMPR2 CRLF2 BIRC5 ERBB3 SIGLEC9 GZMH H2AZ1 DEFA1 BTK NCAM1 KLK3 ARFGAP1 CNDP2 IL27RA IL36R MBL2 NTN4 CSMD1 PYGL PDGFB GPC5 PDE3A MMP10 LAG3 CCL14 PDE7A GZMB BMP6 SPARCL1 COMMD7 CLEC4M ERBB2 SST KIT IGFBP7 CD33 TENM2 XRCC6 CROCC MDK CFH GRN MPL PPY CNTLN TKT CST1 KMT2A IL37 GAPDH ZG16B ACTA2 STX1A MAPKAPK2 FSTL3 MYH2 PRDX1 AK1 CLU BMP1 GREM1 CXCL1 AMY2A BMP7 HDGFL2 TNNI2 CTF1 ARRB1 GNB1L CCL19 APOL1 CHEK2 SUB1 LAMA1 CSF1R JAM2 FGF19 CKM CCL18 ACTC1 MRC2 C5 TNFAIP6 PLAUR EPOR BPIFA1 C3 DUSP3 LILRB1 CALD1 EPHA5 CRIPTO ANK3 RGMB CA13 GPNMB TNFRSF1A TPT1 GFRA2 VWF DNAJC19 PIR HS6ST1 CPE PDE11A S100A4 IL25 CDH5 TNFRSF4 VEGFA HJV ANXA5 CCNB1 BCL2 EDAR BGN CTSG HSD17B1 DPP7 IGFBP6 DCTN2 NAAA IL12A HMGB1 PRKACA PRSS1 LIN7B RSPO2 TK1 PLAU PTX3 PYCR1 SERPINA5 UBE2L3 CDKN1B IL10RB IL2RA SIGLEC1 CA6 YWHAZ TNFSF18 NTF4 MAPK3 CST7 LTF KLK13 TNNI3 AURKB CYCS TF MAP3K7 DDR1 INHBB CCL2 SCARF1 AFM TLR2 FETUB ALDH3A1 ZYX IL12RB2 PDE5A SMG1 MATN2 IGLL5 ULBP1 GPI BST1 FGFR2 CD274 GPC2 PLA2G2A FGA RETN PPP3CA IGF1R CXCL3 RELT CST5 CLEC1B METAP2 DNAJB1 HNRNPA2B1 EPO KLK6 FGF23 ROBO3 AKR7A2 PTPRR TTYH2 CTSA DKK3 STAB2 PFDN5 F7 MYL6 BIRC3 YES1 PIP HBA1 AKR1A1 CDK2 MSN PTH ASAH2 IL20 A1BG FST BMX SERPINA6 YWHAB CENPE PCSK9 WFIKKN1 ANGPT2 CHRDL1 CDK8 CADM3 PPBP SLC25A18 RPS3 SNRPF CXCL13 IL23R RPS10 DSG1 QSOX1 MST1R GSTM3 TNFSF15 SPEN ANP32B KIAA1217 AEBP1 GSS FUT3 CST2 NME9 HBEGF CA1 SEMA3E PIK3CG CNTN4 IL22 FCGR2A CA8 FCN3 MMP13 GDF11 WFDC2 IL7R PSMA2 TEK MUC7 IL34 PTK2 TYK2 NR1D1 PARK7 ANGPTL3 AHSG EIF4A3 GSK3A CAT AURKA IL24 LY9 INS GDF2 NACA SPOCK2 GDI2 HSPA1A PPIF GPC3 AGRP MNDA LSAMP CRP CCL5 PAK3 PGAM1 BCAN SELP CCL22 SERPING1 FER FCN2 ACTN4 FGF20 VCAN CNDP1 LMNA IL2 BMP10 F10 NTRK3 AZGP1 CXCL11 STX10 CD48 SEMA6A CCL28 TBK1 FN1 C6 LGALS4 IMPDH2 HSD17B10 TFPI PSME3 GPX1 AIMP1 GSTA3 TFF3 HAT1 IL20RA IMPDH1 GP6 TBP ZNF76 FGF10 CHEK1 HNRNPAB ADSL CSNK2B HBB IL22RA2 TNFRSF25 SELL SERPINE1 PES1 CRTAM DLL1 IDE NCR3 PKM FBLN1 KLK12 MUC5B PSMA6 MMP2 ALCAM EIF5A CDH15 TNFRSF12A PGLYRP1 LACRT IL16 CLC CNTF IFNA2 ZNF688 C2 IL12RB1 F5 ANXA2 JAG1 UCHL1 LBP EIF5 ADAMTS5 LDHA TPSB2 AKT1 ULBP3 SOD1 PSME1 POTEE CLEC11A GSTA1 PRSS27 DCTPP1 CCL3L1 EPHB6 CD36 CTSC CD80 STC1 NTM BASP1 SERPINA1 TNFRSF21 MICB SPARC HMGCR SLMAP SET ICAM3 NCR2 PRKCI CNTFR VEGFC ARPP19 PCNT IGF2R FGB CD84 ALB LIFR PLCG1 SELENBP1 PGK1 UFM1 TNFSF13B AGR2 FAM3D SIGLEC6 FCAR PRDX6 EREG ROBO2 SCT NEFM TPM1 CNTRL PLXNC1 C1QBP RNASE3 GFRA3 SLAMF6 SETX EPHA3 CDH6 PLA2G7 LCN2 IL19 ADH5 NID2 RARRES2 COL23A1 ATP5F1B FGF5 FCGR1A APOE TNFRSF19 CXCL16 FGF16 RHOA CCL8 STK16 MAP2K1 CD86 C1QC NOTCH3 SCARB2 SPINT1 SERPINB2 TTR HGF ASAH1 FGF2 SEMA3A CCL4L1 PTN SPHK1 KIR3DS1 NTRK1 JCHAIN ICAM2 MET TNFRSF6B SIRT2 IL2RG MSLN IL10 EDA ADCYAP1 IGFBP1 AGT SPTAN1
Column: 12920_2023_1596_MOESM1_ESM.xlsx-Asthma-Unnamed_3
Caption: relevant articles and extracting the studied genes, dysregulation was found in the expression of **1**  Additional file 1

Genes (47): GAPDH AHSG KRT9 ATP5IF1 C3 IL7R ACTG1 HCST GPX4 HDAC11 ALKBH5 KRT10 APOC2 EIF3K LGALS1 CDK2AP1 ACTB GSTP1 S100A9 IRF7 GSTM3 GC FTL CAPNS1 APOA1 HSPB1 COA6 ALB TAGLN2 HP PSMA2 AZGP1 SH3BGRL LCN1 TF UBE2N TNFRSF18 S100A8 KRT1 FTH1 SOD1 FABP4 RBP4 APOA4 APOC3 RBBP9 ARPC5
Column: 12920_2023_1596_MOESM1_ESM.xlsx-Mustard-Unnamed_3
Caption: relevant articles and extracting the studied genes, dysregulation was found in the expression of **1**  Additional file 1

Paper: PMC10329352
